Paper: PMC6109081 (part 4 of 6)
Source: Rummagene, which extracts columns of genes from supplementary tables. Genes are given as human symbols even where the study used another organism, and not in the table's order.

Column: 41598_2018_30579_MOESM3_ESM.xlsx-MolecularFunction-external_gene_name
Caption: and the number of genes associated to them are shown in the Dataset # **3**  Dataset 3
Genes (2228): ABAT, ABCA12, ABCA13, ABCA4, ABCA5, ABCA6, ABCA8, ABCB1, ABCC1, ABCC2, ABCC4, ABI3BP, ABL2, ABLIM1, ABLIM2, ABLIM3, ACAA1, ACADM, ACADSB, ACAN, ACKR3, ACLY, ACOX1, ACOX2, ACOX3, ACP3, ACR, ACTA1, ACTA2, ACTBL2, ACTC1, ACTG2, ACTL6A, ACTN2, ACVR1, ACVR1C, ACYP2, ADA, ADAM8, ADAMTS4, ADAMTSL3, ADAMTSL4, ADAR, ADCY3, ADCYAP1, ADGRE2, ADGRG6, ADGRV1, ADH1A, ADH1C, ADH7, ADIPOR2, ADK, ADORA1, ADORA2B, ADRA1D, ADRA2A, ADRB2, AEBP1, AFDN, AFF4, AGER, AGK, AGR2, AGRN, AHNAK, AHRR, AIF1L, AIFM2, AIM2, AIP, AIRE, AJUBA, AK1, AK2, AKAP13, AKIP1, AKR1A1, AKR1B10, AKR1C2, AKR1C3, ALAD, ALB, ALCAM, ALDH1A1, ALDH1A3, ALDH1L1, ALDH1L2, ALDH2, ALDH3A1, ALDH3A2, ALDH4A1, ALDH7A1, ALDH9A1, ALDOA, ALDOC, ALG3, ALOX12, ALOX15B, ALS2CL, AMFR, AMIGO2, AMOTL2, ANGPT2, ANGPTL7, ANK3, ANKRD1, ANLN, ANO1, ANP32A, ANTXR1, ANXA1, ANXA11, ANXA2, ANXA3, ANXA8, ANXA9, AOC3, AOX1, AP1B1, AP1G1, AP1S2, AP2A1, AP2A2, AP2B1, APBA2, APBB2, APC, APC2, APEH, APEX1, APOA2, APOBEC3A, APOE, APOL1, APOL6, APP, AQP1, AQP5, AR, ARF1, ARF6, ARHGAP10, ARHGAP32, ARHGAP5, ARHGDIA, ARHGDIB, ARK2N, ARL1, ARL4D, ARMC2, ARPC1B, ARPC4, ARSI, ASAP3, ASB2, ASB9, ASH1L, ASIC2, ASNS, ASPA, ASPHD1, ASPM, ASPN, ATAD2, ATF3, ATF4, ATG7, ATOSA, ATP10B, ATP13A4, ATP1A1, ATP1A2, ATP1B1, ATP2B2, ATP2B4, ATP6V0A4, ATP6V1C1, ATR, ATXN7, AUNIP, AURKA, AURKB, AZGP1, B2M, B4GALT1, BACH1, BAD, BAIAP2, BARX1, BASP1, BATF2, BAZ1A, BBC3, BBOX1, BBS5, BCAT1, BCHE, BCL2, BCL2A1, BCL7A, BEX3, BGN, BICDL2, BID, BIRC2, BIRC3, BIRC5, BLM, BLNK, BMS1, BMX, BNIP3L, BNIPL, BOC, BOLA2B, BOP1, BRCA1, BRCA2, BRIP1, BRMS1, BRMS1L, BSG, BST2, BTC, BTG2, BTG3, BUB1, BUB1B, C1QBP, C1QTNF6, C1orf116, C1orf21, C22orf39, C4BPA, C8orf33, CA1, CAB39L, CABYR, CACNB2, CACTIN, CADM1, CALB1, CALML3, CALML5, CALR, CALU, CAMK1D, CAMK2G, CAMSAP2, CAND1, CAP1, CAPN1, CAPN14, CAPNS2, CASP3, CASP6, CASP8, CASQ2, CAST, CAV1, CAV2, CAVIN2, CBL, CBR1, CBR3, CBS, CBX3, CBX7, CCDC120, CCDC6, CCL11, CCL15, CCL19, CCL20, CCL3, CCL3L1, CCL4, CCL5, CCL8, CCN1, CCN2, CCNB1, CCNB2, CCND1, CCND3, CCNDBP1, CCNE1, CCNH, CCNT2, CCNYL1, CCR1, CCT4, CCT5, CCT6A, CCT7, CCT8, CD14, CD1A, CD2, CD44, CD46, CD59, CD83, CDA, CDC20, CDC25A, CDC25B, CDC37, CDC42EP1, CDC42EP4, CDC45, CDC6, CDCA3, CDCA5, CDCA8, CDH1, CDH11, CDH19, CDH22, CDK1, CDK13, CDK14, CDK16, CDK2, CDK2AP2, CDK4, CDK6, CDK7, CDK8, CDKAL1, CDKL5, CDKN1A, CDKN2A, CDKN2B, CDKN3, CDX2, CEACAM1, CEACAM5, CEACAM6, CEBPB, CEMIP, CEMIP2, CENPA, CENPE, CENPF, CENPK, CENPW, CEP55, CFD, CFH, CFL1, CGAS, CH25H, CHD4, CHEK1, CHEK2, CHFR, CHM, CHN1, CHTF18, CIBAR1, CIDEA, CIPC, CIRBP, CITED2, CKB, CKM, CKMT1B, CKS1B, CKS2, CLC, CLDN1, CLDN10, CLDN17, CLDN3, CLDN4, CLDN5, CLDN7, CLEC3B, CLIC3, CLIC4, CLIP1, CLK1, CLMB, CLSTN1, CLTB, CLTC, CLU, CMPK2, CMTM3, CNBP, CNKSR3, CNN1, CNN2, CNN3, CNTFR, CNTN2, COBL, COBLL1, COL10A1, COL11A1, COL13A1, COL14A1, COL18A1, COL1A1, COL1A2, COL3A1, COL4A1, COL4A2, COL5A1, COL5A3, COL6A2, COL7A1, COL8A1, COMTD1, CORO1A, COTL1, COX17, CP, CPEB3, CPEB4, CPNE3, CPNE6, CPT1A, CRABP1, CRABP2, CRCT1, CRKL, CRLF1, CRNN, CRTAC1, CRYAB, CRYL1, CRYM, CSDE1, CSE1L, CSF1, CSF2, CSF3, CSK, CSNK1A1, CSNK1E, CST1, CST3, CSTA, CSTB, CTAG1B, CTH, CTLA4, CTNNA1, CTNNA2, CTNNA3, CTNNB1, CTNNBIP1, CTNND1, CTSB, CTSC, CTSD, CTSG, CTSH, CTSK, CTSL, CTSZ, CTTN, CUX1, CXCL1, CXCL10, CXCL11, CXCL12, CXCL13, CXCL14, CXCL2, CXCL3, CXCL5, CXCL6, CXCL8, CXCL9, CXCR2, CYB5R3, CYBRD1, CYCS, CYP11A1, CYP11B1, CYP1A1, CYP1B1, CYP24A1, CYP26A1, CYP27B1, CYP2A6, CYP2C18, CYP2C9, CYP2E1, CYP2J2, CYP3A4, CYP3A5, CYP3A7, CYP4B1, CYP4F12, CYP4F3, CYP4F8, CYP4X1, CYRIB, DAAM2, DAB2, DACT1, DACT3, DAPK1, DAPP1, DARS1, DARS2, DAXX, DBF4, DBNL, DBP, DCC, DCD, DCLK1, DCN, DCTN2, DDX39A, DDX39B, DDX60, DDX60L, DENR, DEPDC1, DEPTOR, DES, DGKA, DGKD, DGKG, DGKH, DHCR24, DHCR7, DHRS1, DHRS3, DHRS9, DHX9, DIABLO, DIAPH3, DKK1, DLC1, DLG2, DLG3, DLGAP4, DLGAP5, DMD, DMRTA1, DNAH3, DNAJA1, DNAJA3, DNASE1L1, DNASE1L3, DNMT3B, DOCK3, DOCK9, DOK4, DPM2, DPP3, DRAM1, DRC11, DSCC1, DSG2, DSP, DST, DTL, DUOX1, DUSP1, DUSP2, DUSP5, DVL1, DVL3, DYNLT3, DYRK3, E2F1, E2F3, E2F5, E2F6, E2F7, E2F8, EBF3, EBNA1BP2, ECE2, ECM1, ECT2, EDA, EDNRA, EDNRB, EEF1D, EEF1G, EEF2, EEIG1, EFCC1, EFEMP1, EFNA1, EFNA3, EFNB1, EFNB2, EFS, EGFL6, EGFL8, EGFR, EGR1, EGR2, EHD3, EIF2AK2, EIF3A, EIF3F, EIF3L, EIF4A1, EIF4B, EIF4EBP2, EIF5A2, EIF6, ELANE, ELF3, ELK1, ELL3, ELOVL6, EME1, EML1, EMP1, ENAH, ENC1, ENG, ENO1, ENO2, ENPP1, ENTPD1, EOLA1, EP300, EP400, EPB41L3, EPB41L4A, EPB41L4B, EPC1, EPCAM, EPHA1, EPHA10, EPHA2, EPHB1, EPHB6, EPHX2, EPN3, EPPK1, EPS8L1, EPS8L2, ERBB2, ERBB3, ERCC2, EREG, ERH, ERO1A, ESPL1, ETFA, ETFDH, ETHE1, EVPL, EYA2, EZR, F10, F2R, F2RL1, F2RL2, FA2H, FABP3, FADD, FADS1, FADS2, FAH, FAM20A, FAM3B, FAM3C, FAM3D, FAM90A1, FANCA, FANCG, FANCI, FAP, FARP1, FAS, FASN, FAT1, FAXDC2, FBLIM1, FBLN1, FBLN2, FBN2, FBXL19, FBXO3, FBXO5, FBXW7, FCGBP, FCGR2A, FCHO2, FEN1, FER, FGF12, FGF14, FGF18, FGFR1, FGFR2, FGFR3, FGR, FHIT, FHL1, FHL2, FHOD1, FIGNL1, FKBP10, FKBP1A, FKBP7, FLACC1, FLG, FLI1, FLNA, FLNB, FLNC, FLT1, FLT3, FLVCR1, FMNL2, FMO2, FMO3, FN1, FNBP1, FOS, FOSB, FOSL1, FOXM1, FOXO1, FOXP1, FPR1, FRS2, FSCN1, FST, FSTL1, FTH1, FTL, FXR1, FYCO1, FYN, FZD6, FZD9, G0S2, G3BP1, G6PD, GAB2, GABBR1, GADD45A, GADD45B, GADD45G, GAL, GALR1, GAPDH, GAS1, GATA4, GATA5, GBP1, GBP5, GBP6, GCHFR, GCLC, GCLM, GDF10, GDF15, GDI2, GEM, GEMIN2, GEMIN6, GFAP, GGA1, GGT7, GINS2, GIPC1, GIT1, GLI1, GLOD4, GLS, GLTP, GMDS, GMNN, GMPS, GNA12, GNA15, GNAO1, GNAQ, GNAZ, GNE, GNG12, GNG4, GNGT1, GNPDA1, GNPDA2, GNPNAT1, GOLM1, GOLPH3, GOLPH3L, GOT2, GP1BB, GPC1, GPD1L, GPER1, GPNMB, GPX3, GPX7, GPX8, GRB10, GRB2, GRB7, GREM1, GREM2, GRHL3, GRIN2A, GRIN2B, GRK4, GRPEL2, GSK3B, GSN, GSR, GSS, GSTM1, GSTM2, GSTM3, GSTM5, GSTO1, GSTP1, GSTT1, GSTT2B, GTF2H3, GTSE1, GUCY1A1, GYS2, GZMB, H1-1, H1-2, H2AC13, H2AX, H2AZ1, H3-3A, H4C1, H4C11, H4C12, H4C9, HACD3, HAP1, HARS1, HAT1, HAVCR2, HAX1, HBA2, HBB, HBD, HBE1, HBEGF, HCK, HDAC5, HDAC9, HDGF, HDHD2, HEBP2, HELLS, HELQ, HEMGN, HES1, HES4, HEXB, HEY1, HEYL, HIF1A, HIPK2, HK1, HK2, HLA-C, HLA-DRA, HLA-G, HLCS, HLTF, HMGA2, HMGB2, HMGB3, HMGCS1, HMMR, HMOX1, HNRNPA1, HNRNPA2B1, HNRNPA3, HNRNPAB, HNRNPC, HNRNPF, HNRNPH1, HNRNPH2, HNRNPK, HNRNPM, HNRNPR, HNRNPU, HOMER1, HOMER3, HOPX, HOXA9, HOXC13, HOXC9, HPGD, HPRT1, HPSE, HSD11B1, HSD17B4, HSP90AA1, HSP90AB1, HSP90B1, HSPA1A, HSPA1L, HSPA4, HSPA5, HSPA6, HSPA9, HSPB2, HSPB7, HSPB8, HSPD1, HSPE1, HSPH1, HTRA1, HTRA3, HYOU1, ICAM1, ICAM3, ID1, ID2, ID3, ID4, IDH1, IDNK, IDO1, IFI16, IFI30, IFI6, IFIT2, IFIT3, IFITM1, IFNG, IGF2, IGF2BP2, IGFBP2, IGFBP3, IGFBP7, IGFL1, IGHMBP2, IGSF8, IKBIP, IKZF2, IL11, IL13, IL17D, IL18, IL1A, IL1B, IL1R2, IL1RN, IL2, IL22, IL22RA1, IL24, IL26, IL32, IL33, IL34, IL36A, IL36G, IL4I1, IL6, IL7R, ILF3, INF2, INHBA, INPP5A, INSIG2, IPO4, IPO5, IQCN, IQGAP1, IRAG1, IRAK1, IRF7, IRS1, ISG15, ISL1, ISOC1, ITCH, ITGA11, ITGA3, ITGA6, ITGA7, ITGA9, ITGAV, ITGAX, ITGB1, ITGB1BP1, ITGB4, ITM2A, ITPKA, ITPKC, ITPR2, ITPR3, ITPRID2, ITSN2, IVL, JAG2, JAK2, JCHAIN, JPH2, JUND, KALRN, KANK1, KANK2, KAT2B, KATNAL2, KATNBL1, KAZN, KCNB1, KCNH1, KCNH2, KCNJ15, KCNMA1, KCNN2, KCTD1, KCTD12, KIAA0232, KIF11, KIF13B, KIF14, KIF15, KIF18A, KIF1C, KIF20A, KIF23, KIF26B, KIF2C, KIF3C, KIF4A, KIFC1, KLF4, KLF5, KLHL7, KLK10, KLK11, KLK12, KLK13, KLK6, KLRC1, KNL1, KNSTRN, KNTC1, KPNA2, KPNB1, KREMEN1, KRT1, KRT10, KRT13, KRT14, KRT15, KRT16, KRT17, KRT19, KRT2, KRT20, KRT24, KRT31, KRT32, KRT4, KRT6A, KRT6B, KRT7, KRT71, KRT77, KRT78, KRT8, KRT9, KRTAP3-2, KRTAP4-12, KRTAP8-1, KYNU, LAGE3, LAMA1, LAMA5, LAMB1, LAMB3, LAMC2, LAPTM4B, LARGE1, LBP, LCE2A, LCN2, LCP1, LCP2, LDB3, LDHAL6B, LDHB, LDHD, LEF1, LEPR, LGALS1, LGALS3, LGI1, LHCGR, LIFR, LILRB2, LIMCH1, LIMS1, LIPG, LIPH, LLGL2, LMNB1, LMO2, LMOD1, LNX1, LOX, LOXL2, LPCAT1, LPP, LRFN4, LRIF1, LRP12, LRP5, LRP8, LRR1, LRRC15, LRRC20, LRRC8D, LRRFIP2, LRRK2, LTA4H, LTBP1, LTBP2, LTBP4, LTBR, LTF, LUM, LY96, LYN, LYPD3, LYVE1, LYZ, LZTS1, MAB21L2, MAB21L3, MACROH2A1, MAD2L1, MAD2L2, MAGEA1, MAGEA12, MAGEA2B, MAGEA3, MAGEA4, MAGEA6, MAGEA9, MAGEC1, MAGED1, MAL, MALL, MALT1, MAML3, MAOA, MAOB, MAP2K4, MAP3K11, MAP3K20, MAP3K21, MAP3K4, MAP3K9, MAPK1, MAPK10, MAPK13, MAPK14, MAPK3, MAPK7, MAPK8, MAPK8IP2, MAPKAPK3, MAPRE1, MAPT, MARCKSL1, MASP1, MAT2B, MATN2, MB, MBD2, MBP, MCM10, MCM2, MCM4, MCM5, MCM6, MCM7, MCM8, MCPH1, MDK, MDM2, MDM4, ME1, ME2, MECOM, MECP2, MED15, MEIS1, MELK, MELTF, MET, MEX3B, MFAP4, MFHAS1, MGLL, MGMT, MGST2, MICU3, MID1, MIEF2, MIF, MINDY1, MISP, MKNK2, MLF1, MMP1, MMP10, MMP11, MMP12, MMP13, MMP14, MMP19, MMP2, MMP3, MMP7, MMP9, MMRN1, MOS, MPG, MPP7, MPZL2, MRE11, MRPL11, MSANTD3, MSH2, MSH6, MSN, MSRA, MT1X, MT3, MTA1, MTERF3, MTERF4, MTFR2, MTHFD1L, MTHFD2, MTHFR, MTIF2, MUC1, MUTYH, MVK, MX1, MXD1, MXI1, MYBL2, MYCN, MYD88, MYDGF, MYH11, MYH13, MYH3, MYH4, MYH6, MYH7, MYH9, MYL1, MYL3, MYL5, MYL6B, MYL9, MYLK, MYO10, MYO18A, MYO1A, MYO1B, MYO5A, MYO5B, MYO5C, MYO6, MYOC, MYOCD, MYOM1, MYRIP, N4BP3, NACA, NADSYN1, NAGK, NAIP, NAMPT, NAP1L1, NAPRT, NASP, NAV2, NAXE, NBPF11, NCAPG, NCAPH, NCBP2, NCF2, NCOA3, NCOR1, NDC80, NDFIP2, NDRG2, NDUFB9, NEBL, NECTIN4, NEDD9, NEFL, NEK2, NELL2, NEO1, NET1, NEXN, NF2, NFAT5, NFATC1, NFATC4, NFE2L3, NFIL3, NFIX, NFKBIE, NHERF1, NHP2, NIBAN1, NIBAN2, NID1, NID2, NLGN4X, NLRC3, NLRP1, NLRX1, NMB, NME2, NMI, NMRK1, NMU, NOLC1, NOP58, NOS1, NOSTRIN, NOTCH2, NOX4, NOXO1, NPAS2, NPHP4, NPM1, NPPC, NR2F1, NR3C1, NR3C2, NR4A3, NREP, NRG1, NSUN4, NT5C2, NTN1, NTN4, NTRK2, NUAK1, NUCB2, NUCLEOLIN, NUDCD1, NUDT1, NUF2, NUP107, NUSAP1, OASL, OBSCN, OCA2, ODC1, OGN, OIP5, OLFML2B, ORC6, OSBPL2, OSM, OSR2, OSTF1, OTUB1, P3H1, P4HA1, P4HA2, P4HA3, P4HB, PABPC4, PACRG, PACS1, PADI1, PADI4, PAFAH1B2, PAICS, PAK1, PAMR1, PANX1, PAOX, PARD3, PARK7, PARVA, PAX3, PAX8, PAX9, PBK, PCBP1, PCCA, PCDH1, PCDH17, PCDH19, PCLAF, PCMT1, PCNA, PCOLCE, PCP4, PCSK9, PCTP, PDCD4, PDCD6IP, PDE2A, PDE4D, PDE5A, PDGFA, PDGFRA, PDGFRB, PDIA3, PDIA4, PDIA5, PDIA6, PDK4, PDLIM2, PDLIM5, PDPN, PDS5A, PDXK, PEBP1, PELI1, PER1, PER2, PER3, PF4, PFDN2, PFDN4, PFKFB4, PFKM, PFN2, PGAM1, PGD, PGF, PGK1, PGLS, PGM2, PGM5, PGRMC1, PHACTR2, PHACTR4, PHETA1, PHF23, PHLDA1, PHLDB2, PHYHD1, PIAS1, PID1, PIF1, PIGS, PIK3C2B, PIK3C2G, PIK3C3, PIK3CA, PIK3R1, PIM1, PIM2, PIMREG, PINK1, PITX1, PKM, PKMYT1, PKP2, PKP3, PLA2G1B, PLA2G2A, PLA2G4B, PLA2G5, PLAU, PLAUR, PLCB1, PLCB2, PLCB4, PLCD1, PLCD4, PLCE1, PLCL2, PLD1, PLD2, PLEC, PLEK, PLEKHF1, PLEKHN1, PLIN3, PLK1, PLK2, PLN, PLOD1, PLOD2, PLOD3, PLP1, PLPP4, PLS3, PLXNA2, PLXNB1, PMEPA1, PMM1, PMS2, PNKD, PNPT1, POF1B, POLB, POLN, POLQ, POLR1D, POLR2B, POSTN, POU2AF1, PPFIA1, PPIB, PPIL1, PPIP5K1, PPL, PPM1A, PPM1K, PPP1CB, PPP1R12B, PPP1R13L, PPP1R1A, PPP1R3C, PPP2CA, PPP2CB, PPP2R2A, PPP2R2B, PPP2R2C, PPP3CC, PPP6R3, PRAME, PRC1, PRDM1, PRDM16, PRDX1, PRDX3, PRDX6, PRELP, PRKAR1A, PRKAR2A, PRKAR2B, PRKCA, PRKCD, PRKCE, PRKCI, PRKCSH, PRKCZ, PRKD2, PRKDC, PRNP, PROCR, PRPF19, PRR5L, PRSS2, PRSS21, PRSS23, PRSS27, PRSS3, PSAP, PSMA1, PSMA3, PSMA4, PSMA6, PSMA7, PSMB1, PSMB10, PSMB2, PSMB3, PSMB4, PSMB5, PSMB9, PSMD11, PSMD2, PSMD6, PSME1, PSME2, PTAFR, PTCD3, PTGDS, PTGIS, PTGR1, PTGS1, PTGS2, PTK6, PTK7, PTN, PTPN2, PTPN3, PTPRE, PTPRH, PTPRK, PTPRO, PTPRZ1, PTRH2, PTTG1, PTX3, PUS7, PWWP2B, PXDN, PXYLP1, PYCARD, PYCR1, PYGB, PYGL, PYGM, PYM1, QSOX1, RAB10, RAB11A, RAB11B, RAB14, RAB15, RAB18, RAB23, RAB25, RAB27A, RAB27B, RAB2A, RAB31, RAB32, RAB3D, RAB3IP, RAB40A, RAB40C, RAB5A, RAB5B, RAB7A, RAB9A, RABAC1, RAC1, RAC2, RACGAP1, RAD21, RAD51, RAD51AP1, RAD52, RAD54B, RAD54L, RAD9A, RAF1, RAI2, RALB, RANBP1, RANBP9, RAP1A, RAP2A, RAP2C, RAPGEF3, RARB, RARG, RASGRP2, RASSF1, RASSF3, RASSF5, RB1, RBBP8, RBL1, RBL2, RBM8A, RBP7, RBPMS, RCAN3, RCN2, RCN3, RDH12, RECK, RECQL5, RELB, REPS2, RERG, RERGL, RFC3, RFC4, RFC5, RFFL, RFLNA, RGMA, RGN, RGS1, RGS14, RGS16, RGS19, RGS3, RHBDL2, RHEB, RHOA, RHOD, RHOU, RHOV, RIGI, RIOK3, RIOX2, RIPK4, RIT1, RND1, RND3, RNF125, RNF138, RNF4, RNH1, ROBO2, ROCK2, ROR1, RORA, RPA1, RPA3, RPL13, RPL14, RPL15, RPL17, RPL27A, RPL29, RPL39L, RPL7A, RPLP0, RPLP1, RPN2, RPS13, RPS16, RPS2, RPS20, RPS23, RPS3, RPS4X, RPS6, RPS7, RPSA, RRAD, RRAGD, RRAS, RRM2, RSAD2, RSPO1, RSRC1, RTN4R, RUNX1, RUNX2, RUNX3, RXRA, RXRG, S100A10, S100A11, S100A14, S100A16, S100A3, S100A7, S100A7A, S100A8, S100A9, S100B, S100P, SALL4, SAMD4A, SAMD9, SAP18, SAR1B, SCAMP5, SCCPDH, SCEL, SCG5, SCIN, SCN10A, SCNN1A, SCNN1B, SDC1, SDC4, SDCBP2, SDR16C5, SDS, SEC16A, SEC23A, SEC61G, SELENBP1, SEM1, SEPTIN5, SERP2, SERPINB13, SERPINB3, SERPINB4, SERPINB6, SERPINC1, SERPINE1, SERPINH1, SET, SF3B2, SF3B3, SFN, SFPQ, SFRP1, SFRP4, SGCA, SGO2, SH2B3, SH2D1B, SH2D2A, SH2D4A, SH3BP1, SH3BP4, SH3D19, SH3GL3, SH3GLB2, SHANK2, SHC1, SHMT1, SHMT2, SHROOM3, SIX1, SIX5, SKA3, SKAP2, SKIL, SKP2, SLA, SLC12A4, SLC16A1, SLC16A3, SLC16A9, SLC1A2, SLC1A5, SLC22A4, SLC23A1, SLC24A3, SLC25A17, SLC25A23, SLC25A4, SLC27A6, SLC2A1, SLC2A4, SLC30A4, SLC3A2, SLC44A3, SLC48A1, SLC5A1, SLC61A1, SLC6A4, SLC7A1, SLC9A9, SLFN11, SLK, SLMAP, SLPI, SLURP1, SMAD1, SMAD4, SMAD5, SMAGP, SMARCA2, SMARCA4, SMC1A, SMC2, SMDT1, SMG6, SMIM14, SMIM3, SMOC2, SMTN, SMUG1, SMYD3, SNAI1, SNAI2, SNAPIN, SNRPB, SNRPC, SNRPD1, SNRPD3, SNRPE, SNRPG, SNRPN, SNTA1, SNX10, SNX3, SNX31, SNX5, SNX9, SOAT1, SOCS1, SOCS2, SOCS3, SOCS5, SOD1, SOD2, SOD3, SORBS1, SORBS2, SORT1, SOST, SOX17, SOX4, SOX6, SPACA9, SPAG5, SPARC, SPARCL1, SPATA18, SPATA32, SPC25, SPDL1, SPEG, SPEN, SPHK1, SPINK7, SPP1, SPR, SPRR1A, SPRR2B, SPRR2D, SPRR3, SPTAN1, SPTBN1, SPTSSA, SRGN, SRSF1, SSB, SSC5D, SSH3, ST6GAL1, STAP2, STAT1, STAT3, STAT5B, STC2, STEAP1, STEAP3, STIL, STK17A, STK17B, STK24, STK3, STK39, STK40, STMN1, STN1, STOML2, STRADB, STRBP, STX11, STX1A, STYK1, SUB1, SUGT1, SULF1, SULT2B1, SUMF1, SUV39H1, SUV39H2, SVIL, SYBU, SYN2, SYNCRIP, SYNDIG1, SYNGR1, SYNM, SYNPO2, SYNPO2L, SYT12, SYT15, SYT8, SYTL1, TAF15, TAF9, TAGLN, TAGLN2, TAP1, TBC1D17, TBL1XR1, TBXAS1, TCAP, TCF3, TCIM, TCOF1, TCP1, TDG, TDO2, TEAD4, TEC, TECR, TEDC2, TEF, TENM2, TENM3, TENT5B, TEP1, TESK2, TF, TFAP2A, TFAP2B, TFAP2C, TFF2, TFG, TFRC, TGFB1, TGFBI, TGFBR2, TGFBR3, TGM1, TGM2, TGM3, TGS1, THBS1, THBS2, THY1, TIAM1, TICAM1, TIFA, TIMELESS, TIMP1, TIMP2, TIMP3, TIPIN, TJP1, TJP2, TJP3, TK1, TKT, TLE4, TLE5, TLR2, TLR3, TLR4, TM7SF2, TMEM100, TMEM184A, TMEM79, TMEM97, TMOD1, TMOD2, TMOD3, TMPO, TMPRSS11A, TMPRSS11B, TMPRSS11D, TMPRSS11E, TMPRSS2, TMSB10, TMSB15A, TNFAIP3, TNFAIP6, TNFRSF10B, TNFRSF12A, TNFRSF13B, TNFRSF6B, TNFSF10, TNFSF11, TNFSF4, TNIK, TNNI1, TNNI2, TNNT2, TNS1, TNS4, TOLLIP, TOM1L2, TOP2A, TOP3B, TOPBP1, TP53, TP53I3, TP53INP2, TP63, TP73, TPCN1, TPD52L1, TPD52L2, TPM1, TPM2, TPM3, TPO, TPRG1L, TPSAB1, TPSB2, TPSD1, TPT1, TPX2, TRAF5, TRAIP, TRAM2, TRAP1, TRIM13, TRIM16, TRIM2, TRIM29, TRIM38, TRIM6, TRIM63, TRIM7, TRIO, TRIOBP, TRIP10, TROAP, TRPC4, TRPM6, TSC1, TSC22D4, TSPAN6, TSPO, TTK, TTLL5, TTLL9, TUBA1C, TUBB, TUBB3, TUBB4A, TUBB4B, TUBB6, TUFM, TWIST1, TXNDC16, TXNDC17, TXNDC5, TXNIP, TXNRD1, TYMP, TYMS, TYRO3, UACA, UBE2C, UBE2G1, UBE2S, UBE2T, UBTD1, UCHL1, UCK2, UGT1A6, UGT1A8, UHRF1, ULK3, UNC13B, UPK1A, USP18, USP46, USP54, VASN, VAT1, VAV2, VAV3, VCAN, VCL, VCP, VDAC1, VDAC2, VDR, VEGFA, VEGFD, VEZF1, VHL, VMP1, VPS25, VPS26A, VPS37B, VPS4B, VPS53, VRK1, VWA1, WAPL, WARS1, WASF2, WASF3, WASL, WDHD1, WDR26, WIF1, WIPF1, WNK1, WNK4, WNT2, WNT5A, WNT7A, WRN, WT1, WWC1, WWOX, XBP1, XPC, XRCC1, XRCC5, XRCC6, YBX1, YEATS2, YES1, YIF1A, YOD1, YWHAB, YWHAE, YWHAG, YWHAH, YWHAZ, YY1, ZAP70, ZBTB16, ZBTB17, ZBTB49, ZBTB7A, ZC3H12A, ZFAND2B, ZFP64, ZHX1, ZHX3, ZNF101, ZNF219, ZNF281, ZNF33A, ZNF365, ZNF382, ZNF426, ZNF446, ZNF587, ZNF750, ZNF91, ZNRF1, ZWINT, ZXDA
